Gene lists read by software from the paper's tables and supplementary files (Rummagene). Names were converted to human gene symbols, whatever the organism studied; row order is not kept.

Genes (7): GAPDH TEAD1 TEAD2 TEAD3 TEAD4 WWTR1 YAP1
Column: 12967_2025_7250_MOESM3_ESM.docx-0-Table_S1_Primers

Paper: PMC12903732
